Paper: PMC10547279
Gene lists read by software from the paper's tables and supplementary files (Rummagene). Names were converted to human gene symbols, whatever the organism studied; row order is not kept.

Column: JAH3-12-e029340-s001.xlsx-Sheet1-MONOGENIC_CNV_GENE_red_font_indicates_the_gene_is_an_annotated_CHD_gene
Caption: copy number gains that involved a total of 141 distinct genes, annotated in Data **S2**  Data S2  Click here for additional data file
Genes (124): CLDN23, BBS9, FAM170A, IMMP2L, MALRD1, UBE3D, ADCY2, CLCNKA, GHR, LARGE1, SEMA3E, RYR1, AFF2, PRKD1, FAM20C, WDR72, MYT1, CHRNA7, GLDC, PCSK6, THSD7B, SYT10, DLG2, YES1, RAD18, MSX1, SEZ6, BBS5, C16orf82, PDE4D, ADGRA3, FTO, TMEM255B, TMLHE, TANGO2, MAGEA1, SLC1A1, MYOC, TMEM132D, GRID1, ADCY8, MICU1, CPXCR1, SUPT3H, PABPC4L, CLTCL1, OR2Y1, COL26A1, OBSCN, TCF12, ADAM9, ALOX5, RBFOX1, AUTS2, EYS, EXOC4, PTPRM, GPR149, CRLF2, PPP2R3B, CACNA2D3, SLC5A11, FOXR2, MGAT4C, AP3B1, TNR, HCN1, TEAD1, CNTN6, LRP1B, ADGRL4, GPC5, ASTN2, MCTP2, KCNIP4, GGTLC1, GUCY1A2, CSPP1, NEBL, SMYD3, LUZP2, CTNND2, OTUD7A, CNTLN, ASL, CCDC171, OCA2, PRKN, EGLN3, NKX2-5, THSD7A, GRID2, VAMP7, POTEA, MBD5, ATR, MAGT1, MAP7D3, DOCK8, PCDH11X, IRAK1BP1, CPAP, CDH4, SLC22A2, FANCD2, PELI2, WDR36, EIPR1, KANK1, SHOX, CALCB, TSPAN7, CNTN4, NRXN3, CALN1, NDUFS8, ABCC6, SUGCT, DMD, MACROD2, PPM1D, CCDC141, ATP11A, ULK4
